Paper: PMC5537026
Gene lists read by software from the paper's tables and supplementary files (Rummagene). Names were converted to human gene symbols, whatever the organism studied; row order is not kept.

Column: v1.xml-Table_2-Gene
Genes (6): GATA2 CSF2RA COPA FLNA FOXF1 CSF2RB
